Paper: PMC8631969
Source: Rummagene, which extracts columns of genes from supplementary tables. Genes are given as human symbols even where the study used another organism, and not in the table's order.

Column: Table_3.XLSX-Sheet1-node1
Caption: Click here for additional data file
Genes (21): ADGRL1, CCL4, CCL4L1, CCL8, CEACAM3, CPA3, CXCL9, DPYSL2, EMCN, FCER1A, FUT8, IFNG, IL1R1, KIT, NTN1, SELE, SNAP25, SRPX2, STX1A, SYT1, SYTL4

Column: Table_3.XLSX-Sheet1-node2
Caption: Click here for additional data file
Genes (21): CCL4L1, CXCL9, DPYSL3, FCER1A, FCGR3A, GBP5, IFNG, IL1R1, IRAK1, KIT, KITLG, MS4A2, SELE, SNAP25, ST6GALNAC1, STX1A, SYT1, SYTL4, TNFSF15, TSPAN6, VAMP2
